Gene lists read by software from the paper's tables and supplementary files (Rummagene). Names were converted to human gene symbols, whatever the organism studied; row order is not kept.

Genes (10): ATP5PF F2 F5 F11 F8 F7 F10 F12 F3 F9
Column: zookeys-945-001-s001.xls-Primers-Fragment_No
Caption: mitochondrial genes in other available digenea mitogenomes, six partial gene fragments for cytb, nad4, nad**1**  Table S1

Paper: PMC7351859
